Gene lists read by software from the paper's tables and supplementary files (Rummagene). Names were converted to human gene symbols, whatever the organism studied; row order is not kept.

Genes (9): CRYGC, CRYGD, GJA3, CRYBA1, CRYBB2, CRYGS, CRYAA, CRYAB, GJA8
Column: mv-v18-1283.nxml--Exon

Paper: PMC3365137
